Paper: PMC12613655
Gene lists read by software from the paper's tables and supplementary files (Rummagene). Names were converted to human gene symbols, whatever the organism studied; row order is not kept.

Column: 13023_2025_Article_4050.nxml-Table_1-Gene; 13023_2025_4050_MOESM1_ESM.docx-0-Gene
Genes (7): HS6ST1, KISS1R, FGFR1, ANOS1, PROKR2, SOX11, CHD7
